Paper: PMC3873763
Source: Rummagene, which extracts columns of genes from supplementary tables. Genes are given as human symbols even where the study used another organism, and not in the table's order.

Column: v1.xml-Table_7-TFBS_family
Genes (5): CEBPA, SOAT1, SP1, TRIM63, ZP4

Column: v1.xml-Table_8-Matrix_family
Genes (5): CEBPA, CREB1, SOAT1, SP1, TRIM63
